Source: Rummagene, which extracts columns of genes from supplementary tables. Genes are given as human symbols even where the study used another organism, and not in the table's order.

Genes (12): AHR, CCL3, CCL4, CCL5, CSF2, GAPDH, IL10, IL17A, IL17F, IL22, MAF, RORC
Column: 13075_2017_1308_MOESM1_ESM.docx-1-Gene_symbol
Caption: We recruited 8**1**  Comparison of age, sex, and BMI between rheumatoid arthritis (RA) patients and healthy donors (HDs). Data are indicated as mean +/- SD. Age and BMI were compared by the unpaired t test, and sex distribution was compared by chi-square test. Table S2. List of the primers (DOCX 15 kb)

Paper: PMC5452609
